Source: Rummagene, which extracts columns of genes from supplementary tables. Genes are given as human symbols even where the study used another organism, and not in the table's order.

Genes (2452): A4GALT, AACS, ABCB10, ABCC12, ABCG1, ABHD1, ABHD12, ABHD16B, ABLIM2, ABR, ABTB1, ACAP2, ACAP3, ACCSL, ACOT7, ACOX1, ACOX3, ACP4, ACR, ACSBG1, ACSBG2, ACSF3, ACSS1, ACTG1, ACTL6B, ACTL9, ACTRT2, ACY3, ADAM12, ADAM8, ADAMTS10, ADAMTS14, ADAMTS17, ADAMTS2, ADAMTSL2, ADAMTSL5, ADAP1, ADARB1, ADARB2, ADCY1, ADCY3, ADD2, ADGRA1, ADGRA2, ADGRB1, ADGRB2, ADGRD1, ADGRG1, ADGRG3, ADGRG5, ADGRL1, ADI1, ADIG, ADNP2, ADORA2B, ADPRHL1, ADRA2C, ADRM1, ADSS1, AFAP1, AGAP1, AGBL2, AGMAT, AGO2, AGPAT2, AGPAT3, AGPAT5, AGTRAP, AGXT, AHCYL1, AHDC1, AHNAK, AHRR, AIF1L, AIFM2, AJAP1, AK1, AKT1, ALDH1A3, ALDH3A1, ALDH3B2, ALKAL2, ALOX15, AMACR, AMBRA1, AMHR2, AMN, AMZ1, ANG, ANGEL1, ANGPT2, ANK1, ANKFY1, ANKMY1, ANKRD10, ANKRD11, ANKRD54, ANO1, ANO2, ANO9, ANP32B, ANTXRL, ANXA2, ANXA8L1, AP1M1, AP2A2, AP3D1, AP5Z1, APCDD1L, APMAP, APOBEC3A, APOC1, APOC2, APOC4, APOD, APOL5, APOL6, AQP1, AQP3, AQP7, ARC, ARF1, ARHGAP23, ARHGAP39, ARHGAP40, ARHGAP8, ARHGEF1, ARHGEF10, ARHGEF16, ARHGEF4, ARHGEF7, ARID1B, ARID5A, ARL16, ARL3, ARL6IP5, ARPC1A, ARPC1B, ARPC5L, ARRB1, ARRDC2, ARV1, ASB1, ASB13, ASB16, ASB2, ASB6, ASB7, ASCL2, ASF1B, ASGR1, ASGR2, ASPHD2, ASPNAT, ASPSCR1, ASXL1, ATAD3B, ATAD3C, ATF6B, ATG101, ATG12, ATG4D, ATOH7, ATP11A, ATP13A2, ATP1A3, ATP1B3, ATP2A3, ATP2B2, ATP2B3, ATP2C2, ATP4B, ATP5PO, ATP6AP2, ATP6V0C, ATP6V0E2, ATP6V1F, ATP8B2, ATP8B3, ATPAF2, ATXN7L3, AURKAIP1, AVP, AXIN1, AXIN2, AXL, B3GAT1, B3GNT8, BAALC, BABAM2, BACE2, BAIAP2, BAIAP2L2, BAK1, BANP, BARHL1, BASP1, BATF2, BBC3, BCDIN3D, BCL11B, BCL2A1, BCL7C, BCO1, BDH1, BDKRB2, BEGAIN, BGN, BHLHA9, BHLHE23, BICRA, BIN1, BIRC5, BLM, BLOC1S4, BMERB1, BMP4, BMS1, BNIP3, BOK, BORCS8-MEF2B, BPIFB1, BRD1, BRD9, BRMS1, BRSK2, BSG, BTBD2, BTBD6, C11orf21, C14orf180, C16orf78, C17orf67, C19orf33, C19orf38, C1QA, C1QB, C1QC, C1QL4, C1QTNF12, C1QTNF9, C1orf159, C1orf198, C22orf23, C2CD2, C2CD4C, C3, CA5A, CABIN1, CABLES2, CACNA1B, CACNA1E, CACNA1H, CACNA1I, CACNA2D4, CACNG1, CACTIN, CADM1, CALM1, CALM3, CALML3, CALN1, CALY, CAMK1G, CAMK2A, CAMK2B, CAMSAP1, CAMSAP3, CAP1, CAPN1, CAPN15, CAPS, CAPSL, CARD11, CARD19, CARD9, CARHSP1, CARS1, CARS2, CASKIN1, CASZ1, CATIP, CATSPERD, CATSPERZ, CBFA2T3, CBLN1, CBR1, CBR3, CBX4, CBX5, CBX6, CBX8, CC2D1A, CCDC167, CCDC182, CCDC185, CCDC40, CCDC57, CCDC61, CCDC86, CCDC88B, CCDC88C, CCDC9, CCDC97, CCL17, CCL22, CCL25, CCL27, CCL3L1, CCN4, CCNB2, CCND1, CCND3, CCNL2, CCR6, CCR7, CCT6A, CCT8L2, CCZ1B, CD1A, CD1C, CD226, CD300A, CD300C, CD300LB, CD4, CD40, CD55, CD7, CD70, CD81, CD82, CD93, CDC16, CDC34, CDC42BPB, CDC42BPG, CDC42EP4, CDH15, CDH22, CDH23, CDH4, CDHR2, CDHR3, CDIP1, CDK11A, CDK18, CDK2AP1, CDK3, CDK5RAP1, CDKN1A, CDKN1C, CDON, CDPF1, CEBPA, CEBPG, CEL, CELF4, CELSR1, CEP170B, CEP295NL, CEP68, CEP72, CERK, CFAP126, CFAP157, CFAP184, CFAP20, CFAP298, CFAP410, CFAP46, CFAP73, CFAP74, CFAP77, CFL2, CGB1, CGB7, CGNL1, CGREF1, CHCHD2, CHD8, CHFR, CHGA, CHLSN, CHMP1B, CHMP6, CHP1, CHRFAM7A, CHRM1, CHRNA4, CHRNA6, CHRNB3, CHST11, CHST12, CHST13, CHST8, CHSY1, CIAO3, CIBAR1, CIBAR2, CLC, CLCN6, CLDN34, CLEC10A, CLEC4M, CLINT1, CLIP2, CLK3, CLMP, CLN3, CLN8, CLPTM1L, CLSTN1, CMIP, CNEP1R1, CNGB1, CNIH3, CNNM3, CNNM4, CNOT1, CNOT10, CNPY1, CNTF, CNTN2, CNTNAP1, COA8, COG7, COL18A1, COL20A1, COL27A1, COL5A1, COL5A3, COL6A1, COL6A2, COL8A2, COL9A3, COLEC12, COMP, COMT, COPS8, COPS9, COPZ1, COQ8B, CORO2A, COTL1, COX19, COX4I1, CPA1, CPA5, CPB2, CPLX1, CPLX2, CPNE5, CPNE6, CPNE7, CPPED1, CPSF3, CPSF4L, CPT1A, CPTP, CPXM1, CPZ, CRAMP1, CREB3L1, CREB3L3, CREG2, CRELD2, CRHR1, CRISPLD2, CRMP1, CRPPA, CRTAM, CRTC1, CRX, CRYAA, CRYBB2, CSF1, CSF3R, CSNK1A1, CSNK1D, CSNK1E, CSNK1G2, CSNK2A3, CSPG4, CST11, CST3, CST4, CST7, CST8, CSTB, CSTL1, CTBP1, CTCFL, CTDP1, CTF1, CTNNBL1, CTRC, CTSD, CTTN, CUL4A, CUX1, CUX2, CWC22, CX3CL1, CXXC5, CYB5R3, CYGB, CYP11A1, CYP2W1, CYP3A5, CYP3A7, CYP46A1, CYP4F11, CYP4F12, CYP4F2, CYP4F3, CYS1, CYSLTR2, CYTH1, CYTH2, CYTH4, DAAM2, DACT2, DACT3, DAD1, DAGLA, DAND5, DAO, DAP, DAPL1, DAZAP1, DBH, DBNDD1, DCHS1, DCP1B, DCPS, DCTPP1, DCUN1D2, DCXR, DDI2, DDT, DDTL, DDX18, DDX27, DDX54, DEAF1, DECR2, DEFA6, DEFB1, DENND1A, DENND1C, DENND3, DENND6B, DERL1, DGAT1, DGAT2, DGKD, DGKQ, DGKZ, DHCR7, DHRS3, DHRS7C, DHX34, DHX35, DIO3, DIP2C, DIPK1B, DIPK1C, DIRAS2, DISP3, DLG5, DLGAP2, DLGAP3, DLK1, DLL1, DLL4, DLX4, DMAP1, DMTF1, DNAAF5, DNAH10, DNAH17, DNAI2, DNAJA2, DNAJB6, DNAJB8, DNAJC22, DNAJC27, DNAL4, DNASE1L3, DNASE2, DNMBP, DNMT3L, DOC2A, DOC2B, DOK7, DOT1L, DPEP1, DPF1, DPH1, DPH3, DPH7, DPM3, DPP6, DPP7, DPY19L4, DPYSL4, DRAXIN, DRC1, DRC3, DRD4, DRD5, DSC3, DSCAML1, DSN1, DTX1, DUSP1, DUSP22, DUSP4, DVL1, DYNC1H1, DYNC2I1, DYNLT1, E2F6, EBF1, EBF3, EBF4, EBI3, ECHDC3, ECPAS, ECRG4, EDC3, EDDM3A, EDEM2, EDN2, EDN3, EEF1A2, EEF1AKMT1, EEFSEC, EEIG1, EFCAB12, EFCAB6, EFHD2, EFNA1, EFNA2, EFNA3, EFNA4, EGFL7, EGFR, EGLN3, EGR3, EHD1, EHD2, EHD4, EIF1, EIF2B2, EIF3B, EIF3D, EIF3L, EIF5, EIF5A2, ELAVL1, ELAVL3, ELFN1, ELL, ELMO2, ELMO3, ELN, ELOVL6, ELP6, EMC6, EMC8, EMID1, EML1, EML2, EMP1, EN2, ENDOV, ENG, ENGASE, ENO4, ENPP6, ENPP7, ENTPD6, ENTR1, EPB41L1, EPHA1, EPHA2, EPHA4, EPHA8, EPHB2, EPHB3, EPO, EPOP, EPS15L1, ERAS, ERCC1, ERCC2, ERCC4, ERGIC3, ESD, ESR2, ESRP1, ESRRA, ETF1, EVA1C, EVI5L, EVX1, EXD3, EXOC3, EXOC7, EXOSC5, EYA2, EZH1, EZH2, F10, F7, FA2H, FAAP20, FADD, FADS2, FADS3, FAHD2A, FAIM2, FAM110C, FAM131A, FAM131C, FAM163B, FAM186B, FAM20C, FAM234A, FAM53A, FAM8A1, FANCA, FARP1, FASN, FASTKD5, FAT1, FAT2, FBLIM1, FBLN1, FBLN2, FBLN7, FBN3, FBRSL1, FBXL14, FBXL18, FBXO21, FBXO25, FBXO31, FBXO39, FBXO46, FBXW5, FCGR2A, FCGRT, FCMR, FCN1, FCN2, FEM1B, FES, FGD3, FGF19, FGF3, FGF4, FGFR1, FGFRL1, FIGLA, FIMP1, FITM2, FJX1, FN3K, FN3KRP, FNBP1, FNBP4, FOSB, FOXA2, FOXA3, FOXD2, FOXF1, FOXK1, FOXN1, FOXO6, FOXP4, FOXR1, FRAT2, FRG1, FRMD1, FRMD8, FRMPD3, FSCN1, FSTL4, FURIN, FUT6, FXYD2, FZD10, FZD8, FZR1, G6PC3, GAA, GABRD, GABRP, GABRQ, GADD45B, GAK, GAL, GAL3ST1, GAL3ST2, GALNT15, GALNT2, GALNT9, GALNTL5, GAMT, GAN, GARIN1A, GARIN1B, GARIN5A, GARNL3, GAS6, GAS7, GATA1, GATA4, GATA5, GATAD1, GATD3, GCDH, GCSH, GDAP1L1, GDF1, GDF2, GDF5, GET4, GFUS, GGT1, GGTLC1, GGTLC2, GHRH, GHRHR, GIGYF1, GINS2, GIPC3, GIPR, GJB1, GLI2, GLI4, GLIS1, GLOD4, GLRX3, GLT6D1, GLTP, GLYAT, GMFG, GML, GMPPA, GNA12, GNA13, GNA15, GNAI2, GNAS, GNB1, GNB1L, GNG7, GNG8, GNPTG, GOLGA1, GOLGA7B, GOLGA8M, GOLT1A, GP1BB, GPATCH4, GPC1, GPC3, GPER1, GPIHBP1, GPR108, GPR132, GPR137B, GPR146, GPR153, GPR162, GPR18, GPR20, GPR84, GPRC5A, GPRC5C, GPRC5D, GPRIN1, GPRIN2, GPT2, GPX4, GRAMD1B, GRAMD2B, GRAMD4, GREB1, GREM2, GRHL1, GRID1, GRID2IP, GRIK5, GRIN1, GRK2, GRK5, GRK7, GRM4, GRPEL1, GRTP1, GRWD1, GSDMD, GSE1, GSG1, GSG1L, GSG1L2, GSTT1, GSTT2, GSTT2B, GTF2IRD1, GTF3A, GTF3C4, GTPBP3, GUCA2B, GYPC, GZMB, GZMM, H1-10, H6PD, HAGH, HAPLN2, HAPLN3, HAPSTR1, HAS1, HASPIN, HBQ1, HCN4, HDAC4, HDAC5, HDAC6, HDHD5, HECTD1, HECW1, HEG1, HELT, HERC2, HEXD, HEYL, HGFAC, HGH1, HGSNAT, HHLA1, HIF3A, HK3, HM13, HMG20B, HMOX1, HMX1, HNF4A, HNRNPH1, HNRNPUL1, HOMER3, HOXA13, HOXB9, HOXC10, HOXC9, HPCAL1, HPS4, HRC, HRH1, HRH3, HS3ST6, HSD17B2, HSD3B7, HSF1, HSP90AA1, HSPA12B, HSPA9, HSPB1, HTR2A, HTR5A, HTRA3, HUNK, HUS1B, HVCN1, HYI, IAH1, ICAM2, ICE1, ICE2, ICOSLG, ID1, ID2, IDH2, IDH3A, IDUA, IER3, IFI30, IFITM10, IFT122, IGF2, IGF2R, IGFBP4, IGFL1, IGLL5, IGSF9B, IKBKE, IKZF1, IL11RA, IL17B, IL17D, IL17RA, IL17REL, IL1R1, IL1R2, IL21R, IL27, IL40, IL4R, IL6R, IL7R, IMP3, INAFM1, INF2, INHBB, INPP1, INPP5A, INPP5D, INSIG1, INSR, INTS1, IQCE, IQSEC1, IRAK1, IRF2BP1, IRF2BP2, IRF4, IRF5, IRF8, IRF9, IRGC, IRGM, IRX2, IRX3, IRX4, IRX5, ISLR, ISLR2, ISYNA1, ITGA11, ITGAE, ITGAM, ITGAX, ITGB2, ITPKB, ITPR3, IYD, JADE1, JAG1, JAG2, JAKMIP3, JAM3, JCAD, JOSD2, JPH3, KANSL3, KASH5, KCNAB2, KCNC3, KCNG1, KCNG2, KCNIP1, KCNIP2, KCNIP3, KCNJ12, KCNJ14, KCNJ4, KCNK3, KCNN3, KCNQ2, KCNT1, KCTD10, KCTD15, KCTD2, KDM4A, KDM4B, KEAP1, KIAA0232, KIF12, KIF13B, KIF19, KIF1A, KIF21B, KIF23, KIF24, KIF25, KIF26A, KIF26B, KIF3B, KIFC3, KIRREL3, KLC1, KLC3, KLF1, KLF11, KLF2, KLF6, KLHDC7A, KLHDC8A, KLHL26, KLK1, KLK2, KLK4, KNDC1, KPNA3, KPTN, KRT17, KRT75, KRT78, KRT8, KRT80, KRT82, KRTAP10-1, KRTAP5-10, KRTAP5-11, KRTAP5-6, KRTAP5-7, KRTCAP2, LAMA5, LAMB1, LAMC3, LAMP1, LAMP5, LAPTM5, LASP1, LAT2, LATS2, LAYN, LBX1, LCLAT1, LCN1, LCN9, LCP1, LCTL, LDHAL6B, LDLR, LDLRAD2, LDLRAP1, LEMD1, LENG8, LEPROTL1, LFNG, LGALS14, LGALS16, LGALS3BP, LHB, LHFPL4, LHX2, LHX3, LHX5, LIG1, LIG4, LIME1, LIN7B, LINGO1, LMBR1, LMF1, LMTK1, LMTK3, LMX1A, LMX1B, LOC102724197, LONRF1, LOXL2, LPCAT1, LRCH1, LRFN1, LRFN4, LRG1, LRP2, LRP5, LRPAP1, LRRC24, LRRC25, LRRC26, LRRC3, LRRC37A3, LRRC38, LRRK1, LRSAM1, LRTM2, LSM11, LSM14A, LSM14B, LSM4, LSM7, LSMEM2, LTBP4, LTO1, LUC7L, LVRN, LY6D, LY6H, LY6L, LY86, LYL1, LYPD6B, MACO1, MACROH2A2, MADD, MAEA, MAFA, MAFB, MAFF, MAFK, MAGEA6, MAGEF1, MAJIN, MAL, MAN1C1, MAN2A2, MAN2B1, MAP1LC3A, MAP1LC3B, MAP2K2, MAP2K3, MAP2K7, MAP3K10, MAPK11, MAPK15, MAPK8IP3, MAPKBP1, MAPRE3, MAPT, MARCKSL1, MARK3, MAST1, MAST3, MATK, MATN1, MB, MBP, MCEMP1, MCF2L, MCRS1, MDFI, MDGA1, MEAF6, MEAK7, MED13L, MED24, MED27, MED29, MEGF6, MEIG1, MEIOB, MEIS3, MELTF, METRNL, MEX3B, MEX3D, MFAP2, MFGE8, MFSD12, MFSD2A, MFSD6, MFSD6L, MGAT3, MGAT5B, MGLL, MGRN1, MICAL3, MICALL1, MICALL2, MIER2, MIF, MIIP, MINAR1, MIS12, MKI67, MLLT1, MLN, MLPH, MLYCD, MMAA, MMD2, MMEL1, MMP15, MMP17, MMP2, MMP20, MMP27, MMP9, MNX1, MOCS1, MOCS3, MOGAT2, MORN3, MPC1, MPPE1, MRFAP1, MRM1, MROH6, MRPL20, MRPL21, MRPL23, MRPL33, MRPL36, MRPL41, MRPL46, MRPL48, MRPS18A, MRPS2, MRPS5, MS4A10, MSH5, MSLN, MSRB2, MTCH2, MTCL2, MTG2, MTHFD1L, MTHFSD, MTSS1, MUC16, MUC2, MUC20, MUC4, MUC5AC, MUC5B, MUC6, MXD4, MXRA8, MYBBP1A, MYBPC1, MYBPC3, MYC, MYH14, MYH9, MYL10, MYL2, MYL5, MYL9, MYMK, MYO1E, MYO1H, MYO9B, MYOCD, MYOD1, MYOM2, MYOZ3, MYPN, MYRF, MYT1, MZT2B, NACC2, NADK, NADSYN1, NAGK, NAGPA, NAIF1, NANOS2, NANOS3, NANS, NAPA, NAV1, NAV2, NAXD, NBEAL2, NCAPD3, NCBP3, NCCRP1, NCKAP1L, NCMAP, NCOR2, NDRG1, NDST1, NDUFA13, NDUFAF8, NDUFS6, NDUFS7, NDUFV1, NDUFV3, NECAB2, NECTIN1, NEK6, NELFCD, NEU2, NEURL1, NEURL1B, NEUROD1, NFAM1, NFATC1, NFATC2, NFIX, NFKBIA, NGFR, NHSL3, NIBAN2, NID1, NINJ1, NINJ2, NIPA2, NKAIN1, NKD2, NKX6-2, NKX6-3, NLGN3, NLRP1, NLRP3, NLRP5, NLRP6, NME3, NME8, NMNAT2, NMNAT3, NMRAL1, NMT1, NNAT, NOC2L, NOC4L, NOL4L, NOM1, NOSIP, NOTCH1, NOVA2, NPBWR2, NPEPL1, NPHP4, NPLOC4, NPPA, NPR2, NPTN, NPTX1, NPTXR, NPY4R, NR1D1, NR3C2, NRARP, NRP1, NRTN, NRXN2, NSFL1C, NSMF, NT5M, NTF4, NTMT1, NTN4, NTNG2, NTRK3, NTSR1, NUAK2, NUB1, NUBP1, NUDT16L1, NUDT7, NUDT8, NUF2, NUMBL, NUP133, NUP160, NUP210, NUP85, NUPR2, NXPH3, OAS1, OAS2, OBI1, OBP2B, OBSCN, OC90, OCA2, OCM2, ODC1, OGA, OIP5, OLAH, OLFM1, OLFM2, OLIG2, ONECUT1, ONECUT3, OPALIN, OPLAH, OPRL1, OR10H2, OR1D5, OR1I1, OR1M1, OR2K2, OR4F16, OR4N4, OR6B3, OSBPL11, OSBPL2, OSBPL5, OSGIN1, OTOF, OTOP1, OTOS, OTUB2, OVOL1, OXA1L, OXLD1, P2RX1, P2RX2, P2RX5, PAAF1, PABPC4, PABPN1L, PACS2, PACSIN2, PAK4, PANK2, PANK4, PANX2, PAPOLB, PAQR5, PARD6B, PARD6G, PARP2, PARVG, PAX1, PAX2, PAX7, PBK, PC, PCARE, PCBD1, PCBD2, PCBP3, PCDH1, PCGF3, PCIF1, PCK2, PCMTD2, PCNT, PCSK2, PDE10A, PDE1B, PDE2A, PDE4A, PDE6G, PDE8A, PDE9A, PDGFA, PDGFB, PDIA2, PDIA4, PDK2, PDLIM3, PDPN, PDXK, PDXP, PDYN, PELP1, PEPD, PEX14, PFKFB3, PFKL, PFKP, PGA5, PGBD5, PGF, PGK1, PGLS, PGPEP1, PGPEP1L, PGS1, PHACTR3, PHETA1, PHF2, PHF20, PHF21B, PHF5A, PHKG1, PHLPP1, PHPT1, PIAS4, PICK1, PIGQ, PIGR, PIGZ, PIK3CD, PIK3R2, PIK3R6, PIM1, PIM3, PIN1, PIP5K1C, PIP5KL1, PITRM1, PKN1, PKNOX1, PKNOX2, PKP3, PLA2G2C, PLA2G2F, PLA2G4C, PLA2G4D, PLA2G4E, PLA2G4F, PLA2G6, PLAUR, PLB1, PLCD1, PLCD3, PLCG2, PLCH2, PLD4, PLEKHA7, PLEKHF1, PLEKHG3, PLEKHG4B, PLIN3, PLK5, PLLP, PLPBP, PLPP2, PLPPR2, PLTP, PLVAP, PLXNA1, PLXNA4, PLXNB2, PMEPA1, PMVK, PNOC, PNPLA6, PNPLA7, PODNL1, PODXL, POFUT1, POFUT2, POLA2, POLE, POLR1H, POLR2A, POLR3A, POM121C, POP4, POTEF, POU2AF1, POU2F2, POU3F1, POU5F1, PPARA, PPDPF, PPFIA3, PPIF, PPIL2, PPP1R13B, PPP1R14A, PPP1R1A, PPP1R2, PPP1R26, PPP1R9B, PPP2R2D, PPP2R5C, PPP4R4, PPP5C, PPP6R1, PPP6R2, PPP6R3, PRAC1, PRAP1, PRCD, PRDM15, PRDM16, PRDX2, PRDX5, PREPL, PREX1, PRIMA1, PRKAG2, PRKCD, PRKCSH, PRKCZ, PRKRIP1, PRLH, PROSER2, PRPF6, PRPSAP1, PRPSAP2, PRR13, PRR5, PRRX2, PRSS55, PRXL2B, PSAP, PSAPL1, PSD2, PSMA6, PSMB1, PSMB2, PSMB7, PSMD13, PSMG3, PTDSS2, PTF1A, PTGER1, PTGR3, PTH1R, PTH2, PTK2, PTK6, PTPA, PTPRF, PTPRH, PTPRM, PTPRS, PTPRU, PTTG1IP, PWWP2B, PXDN, PXN, PYCR3, QPCTL, QPRT, QRICH1, QSOX2, QTGAL, R3HCC1, R3HDML, RAB11A, RAB11FIP3, RAB11FIP4, RAB17, RAB1A, RAB20, RAB2A, RAB40B, RAB44, RAB7A, RAB8A, RABAC1, RABEP1, RABL2A, RABL6, RAC2, RADIL, RAI1, RALB, RALGAPA2, RALGDS, RAMP1, RAMP3, RAN, RANBP17, RAP1GAP2, RARG, RASA3, RASAL1, RASD2, RASGEF1C, RASGRF2, RASSF4, RASSF5, RBAK, RBBP8NL, RBFOX3, RBM17, RBM33, RBM38, RBP3, RBSN, RCAN3, RCN3, REC114, REEP6, RER1, RETN, RFC2, RFLNA, RFNG, RFT1, RFX2, RFX8, RGCC, RGL4, RGMA, RGS11, RGS12, RGS17, RGS9, RHBDD3, RHCE, RHD, RHEB, RHO, RHOU, RHPN1, RIMBP2, RIN1, RINL, RIPK4, RIPOR2, RLIM, RMDN2, RNASEH2A, RNASET2, RNF112, RNF157, RNF187, RNF212, RNF213, RNF216, RNF223, RNF24, RNF31, RNH1, ROPN1L, RP1L1, RPA1, RPH3A, RPL10A, RPL13, RPL23, RPL3, RPL38, RPLP0, RPN1, RPN2, RPS11, RPS13, RPS15, RPS19BP1, RPS21, RPS6KA2, RPS6KA4, RPS6KA5, RPS6KB2, RPTOR, RRAS2, RRM2, RRP1, RRP12, RRP7A, RSPH1, RSRP1, RTL1, RTN2, RTN4R, RTN4RL1, RTN4RL2, RUBCN, RUFY1, RUFY4, RUNX1, RUNX3, RUVBL1, RUVBL2, RXRA, RXRG, S100P, S1PR4, S1PR5, SACK1C, SAG, SALL3, SAMD11, SAMHD1, SARAF, SARDH, SAXO4, SBK2, SBK3, SBNO1, SBNO2, SCARA5, SCARB1, SCIMP, SCN4A, SCN5A, SCNN1B, SCNN1D, SCNN1G, SCRT1, SCT, SCX, SCYL1, SDC3, SDF2L1, SDF4, SDHA, SDHAF2, SDK2, SDR42E1, SEC14L5, SEC14L6, SECTM1, SELENOO, SELENOS, SEMA4B, SEMA4D, SEMA6B, SEMA7A, SERHL2, SERINC2, SERPINA10, SERPINF2, SETD3, SETX, SEZ6L, SF3A2, SFRP1, SFSWAP, SH2B2, SH3BP2, SH3BP4, SH3PXD2B, SH3TC1, SHANK1, SHANK3, SHC2, SHH, SHISA9, SHISAL1, SHKBP1, SHTN1, SIGIRR, SIGLEC1, SIGLEC14, SIK1, SIK2, SIRAL1, SIRPA, SIRPB2, SIRT2, SIVA1, SLA2, SLBP, SLC10A1, SLC11A1, SLC12A7, SLC12A8, SLC13A2, SLC13A4, SLC15A4, SLC16A3, SLC16A5, SLC17A9, SLC18A2, SLC19A1, SLC1A4, SLC22A1, SLC22A12, SLC22A31, SLC23A2, SLC25A25, SLC25A30, SLC25A33, SLC25A42, SLC25A48, SLC26A11, SLC27A1, SLC29A4, SLC2A1, SLC2A2, SLC2A6, SLC35E2B, SLC35F6, SLC35G5, SLC35H1, SLC37A1, SLC38A10, SLC38A5, SLC38A7, SLC39A9, SLC3A1, SLC3A2, SLC43A3, SLC45A2, SLC45A4, SLC47A1, SLC47A2, SLC49A3, SLC4A1, SLC5A9, SLC66A2, SLC67A1, SLC6A18, SLC6A19, SLC6A3, SLC6A6, SLC6A7, SLC7A1, SLC7A10, SLC7A7, SLC8A2, SLC9A3, SLC9D1, SLCO3A1, SLCO4A1, SLF2, SLX9, SMAD1, SMAD3, SMAD6, SMAD7, SMARCA4, SMARCD3, SMIM1, SMIM12, SMIM21, SMIM23, SMIM3, SMOC1, SMOC2, SMUG1, SMURF2, SNAPC4, SNED1, SNORC, SNTG2, SNX16, SNX32, SNX8, SNX9, SOCS1, SORCS2, SORL1, SOX1, SOX10, SPACA4, SPACA7, SPAG4, SPAG8, SPARC, SPATA19, SPATA33, SPATC1, SPC24, SPEG, SPEN, SPI1, SPINT2, SPIRE2, SPMAP2, SPN, SPNS2, SPOCD1, SPON2, SPP2, SPSB1, SPTBN4, SRC, SRCIN1, SRD5A1, SREBF1, SRMS, SRRM1, SRSF2, SRSF3, SS18L1, SSBP4, SSC5D, SSH1, SSR1, SSU72, SSUH2, SSX4B, ST14, ST20-MTHFS, ST3GAL4, ST6GALNAC2, ST6GALNAC4, STARD3, STC2, STH, STK24, STK32C, STMP1, STRN3, STX16, STX1B, STX2, STX8, STXBP1, STXBP2, SUDS3, SULF2, SULT2A1, SULT2B1, SUMF2, SUMO2, SUMO3, SUMO4, SUN1, SUN2, SUPT16H, SUPT3H, SUPT4H1, SUPT7L, SURF6, SUSD4, SUV39H1, SVOP, SWSAP1, SYCE2, SYDE1, SYF2, SYNC, SYNJ2, SYNM, SYNPO, SYNPO2, SYT3, SYT7, SYTL3, SZT2, TAB1, TAF4, TAF6L, TAF8, TAFA5, TARBP1, TAS1R3, TBATA, TBC1D14, TBC1D16, TBC1D2, TBC1D3C, TBCD, TBX10, TBX5, TCAP, TCF3, TCF7L2, TCFL5, TCP10L, TCTN1, TDRP, TEAD3, TECTA, TEDC1, TEKT1, TEKT5, TELO2, TENT4A, TEPSIN, TESC, TESMIN, TEX19, TEX29, TFAP2E, TFDP1, TFEB, TFR2, TFRC, TGFB1, TGFBR3L, TGIF2, TH, THAP4, THBS2, THOP1, THRA, THY1, TIGD5, TIMM22, TIMM44, TIMP2, TINAGL1, TIRAP, TJP1, TKT, TLE2, TLE3, TLE6, TLX1, TM9SF2, TMC6, TMC8, TMCC1, TMED1, TMED3, TMEM106C, TMEM114, TMEM120B, TMEM121, TMEM132C, TMEM161A, TMEM179, TMEM179B, TMEM18, TMEM181, TMEM184B, TMEM204, TMEM214, TMEM218, TMEM230, TMEM235, TMEM240, TMEM242, TMEM243, TMEM250, TMEM255B, TMEM258, TMEM278, TMEM52, TMEM53, TMEM63B, TMEM63C, TMEM72, TMEM86B, TMPRSS9, TMTC4, TNFRSF10A, TNFRSF10D, TNFRSF18, TNFRSF4, TNFRSF8, TNFSF11, TNFSF12-TNFSF13, TNFSF14, TNIP2, TNK1, TNK2, TNNT3, TNP1, TNRC18, TNRC6C, TNS1, TNS3, TNS4, TNXB, TOB2, TOLLIP, TOM1, TOP1MT, TOX2, TP53AIP1, TP53I11, TP73, TPCN2, TPM4, TPO, TPP1, TPPP, TPRG1L, TPSAB1, TPSD1, TPSG1, TPT1, TRABD2B, TRAF2, TRAF3, TRAF7, TRAPPC10, TRAPPC12, TRAPPC3, TRAPPC4, TRAPPC5, TRAPPC9, TRARG1, TREX2, TRH, TRIB1, TRIM11, TRIM32, TRIM43, TRIM44, TRIM45, TRIM8, TRIML1, TRMU, TRPC4AP, TRPM2, TRPV4, TSHZ1, TSNARE1, TSPAN32, TSPAN9, TSPOAP1, TSSK3, TTC19, TTC9B, TTF2, TTLL10, TTPAL, TTYH1, TTYH2, TTYH3, TUBB3, TUBB4A, TUBGCP3, TVP23B, TWIST2, TXNRD3, UBA3, UBAC1, UBAC2, UBAP1, UBASH3A, UBASH3B, UBC, UBE2E1, UBE2F, UBE2G1, UBE2G2, UBE2I, UBE2J2, UBIAD1, UBR5, UBTF, UCK1, ULK1, UMODL1, UNC13D, UNC5A, UNCX, UNK, UNKL, UPF1, UQCC2, UQCR11, USE1, USP10, USP18, USP35, USP43, USP6NL, USP7, UTF1, UTS2R, UVSSA, UXS1, VAV2, VDR, VEGFA, VENTX, VILL, VIPR2, VMAC, VPS18, VPS39, VPS8, VSTM2B, VSTM2L, VSX1, VSX2, VWA1, VWA7, VWC2, VWCE, VWF, WARS1, WASF2, WDR37, WDR4, WDR45B, WDR5, WDR81, WFDC1, WFIKKN2, WIPI2, WNK1, WNK2, WNT11, WNT3, WNT3A, WNT7B, WNT8B, WNT9A, WNT9B, WRAP73, WSCD1, XKR8, XPO4, XRCC1, YBEY, YJU2, YJU2B, YKT6, ZACN, ZBED4, ZBTB21, ZBTB46, ZBTB7A, ZBTB8B, ZBTB9, ZC3H12A, ZC3H12D, ZC3H18, ZC3H8, ZCCHC14, ZCCHC24, ZDHHC11, ZDHHC11B, ZDHHC22, ZDHHC4, ZDHHC7, ZDHHC8, ZFAND2A, ZFHX3, ZFP36, ZFP82, ZFP92, ZFPM1, ZFR2, ZFYVE21, ZFYVE28, ZGPAT, ZHX2, ZIC5, ZMIZ1, ZNF195, ZNF205, ZNF213, ZNF217, ZNF251, ZNF275, ZNF32, ZNF331, ZNF334, ZNF335, ZNF395, ZNF407, ZNF423, ZNF469, ZNF484, ZNF496, ZNF511, ZNF512B, ZNF516, ZNF532, ZNF536, ZNF554, ZNF565, ZNF566, ZNF574, ZNF575, ZNF583, ZNF611, ZNF623, ZNF655, ZNF664, ZNF667, ZNF696, ZNF703, ZNF704, ZNF706, ZNF707, ZNF750, ZNF771, ZNF778, ZNF787, ZNF791, ZNF83, ZNF92, ZNFX1, ZNRF4, ZSCAN25, ZSCAN5A, ZSWIM4, ZYX
Column: acmi-3-0282-s001.xlsx-Supp_table_4_conserved_genes-Supp_Table_4_Genes_associated_with_Zta-binding_site_20Kb_in_both_B_and_epithelial_cells
Caption: Supplementary material 2  Click here for additional data file

Paper: PMC8742585
